Gene lists read by software from the paper's tables and supplementary files (Rummagene). Names were converted to human gene symbols, whatever the organism studied; row order is not kept.

Genes (10): UNC13C, EPC1, MACF1, SCAF8, BAZ2B, GOLGA8B, BAZ1B, MED4, MXD4, MSRB1
Column: 41419_2019_2068_MOESM6_ESM.xlsx-Enriched_5_fold-Gene_Symbol
Caption: on parallel tissue sections for identification of melanocytic lesions (for an example see Fig. **S5**)  Figure S5

Genes (7): MED14, MED21, MED23, MED4, MED9, MED22, MED26
Column: 41419_2019_2068_MOESM7_ESM.xlsx-Ark1-Gene_Symbol
Caption: baseline samples and the non-senescence samples, were considered potential mediators of SSX-induced senescence (Table **S1**)  Table S1

Paper: PMC6834653
